Paper: PMC6307745
Source: Rummagene, which extracts columns of genes from supplementary tables. Genes are given as human symbols even where the study used another organism, and not in the table's order.

Column: pone.0209856.s008.xlsx-Sheet1-Gene_Symbol
Caption: select siRNAs were purchased from ThermoFisher Scientific (Ambion) and their sequences are listed in **S2 File**  Sequences of siRNA oligonucleotides.As shown.(XLSX)  Click here for additional data file
Genes (8): CD2AP, HDLBP, CSDE1, NAV1, TXNRD1, CKAP5, PRRC2C, CAVIN1
